Paper: PMC8450314
Source: Rummagene, which extracts columns of genes from supplementary tables. Genes are given as human symbols even where the study used another organism, and not in the table's order.

Column: bsr-41-bsr20203978.nxml--Gene_markers
Caption: was used to verify these highly relevant immune markers, with CHOL as a reference (**Table 3**)  Correlation analysis between RDM1 and marker genes of immune cells in GEPIACD19CD86CD115 (CSF1R)CD68IL10IRF5STAT4STAT1IFN-γ (IFNG)TNF-ax (TNF)STAT5APD-1 (PDCD1)CTLA4LAG3TIM-3 (HAVCR2)
Genes (10): CD19, CD68, CD86, CTLA4, IL10, IRF5, LAG3, STAT1, STAT4, STAT5A
